Source: Rummagene, which extracts columns of genes from supplementary tables. Genes are given as human symbols even where the study used another organism, and not in the table's order.

Genes (129): KIF23, FANCI, CDK1, KIF4A, CDC25C, CENPW, NCAPH, KIF20A, PHF19, ORC6, RFC4, NUSAP1, CCNB2, TRIP13, KIF18A, BUB1, PCLAF, RAD51, TOP2A, SGO2, ZWINT, POLA2, H2AZ1, CDC25A, MELK, CENPE, CDCA3, FANCB, MCM10, CCNB1, RUMY2, CENPM, MAD2L1, GTSE1, CDC6, CCNF, TPX2, KIF15, TRAIP, PARPBP, KPNA2, PTTG1, MCM6, LMNB1, RACGAP1, TACC3, UBE2S, E2F1, NEK2, MCM7, TK1, POLD1, TICRR, SKA1, TROAP, OIP5, NUF2, MXD3, SPC25, NCAPG, RRM2, NUDT1, HJURP, EXO1, GINS1, MTFR2, RECQL4, ORC1, ASF1B, CEP55, MCM2, CDC20, DTYMK, CDT1, KIF11, EME1, PIF1, CCNA2, MKI67, BIRC5, DEPDC1, TTK, DLGAP5, FANCD2, KIFC1, HMGB2, SGO1, PRC1, CDCA8, PKMYT1, POLQ, UBE2C, MCM5, ERCC6L, AURKB, EZH2, CHAF1B, CENPH, RUMY4, CDCA5, FOXM1, BUB1B, PBK, ARHGEF39, HMMR, KIF2C, TUBA1B, CKS2, GINS2, E2F2, CDCA2, NDC80, UBE2T, RAD54L, TEDC2, MYBL2, STMN1, DEPDC1B, PLK1, FEN1, WDR62, CDKN3, CDC45, SKA3, H2AX, KIF18B, FANCG, CENPA, RNASEH2A
Column: Supplementary_table_1.xlsx-Sheet1-Correlated_Gene
Caption: Supplementary_table_1 - Long Noncoding RNA PTTG3P Expression Is an Unfavorable Prognostic Marker for Patients With Hepatocellular Carcinoma  Click here for additional data file

Paper: PMC6909275
